Paper: PMC11511845
Source: Rummagene, which extracts columns of genes from supplementary tables. Genes are given as human symbols even where the study used another organism, and not in the table's order.

Column: 41598_2024_76514_MOESM1_ESM.pdf-3-GATM
Genes (39): INS ARG2 AVP SRSF7 PIGS PIGN ASS1 AQP2 OTC PRMT1 ARG1 PRMT3 AVPR1A AVPR2 PRMT6 PIGT SRSF2 SRSF3 CARM1 NOS3 SLC7A7 PADI3 PRMT7 CYP17A1 SRSF9 ASL NOS2 ALDH18A1 PIGA PRMT5 CYP11B2 SRSF10 SRSF5 PADI1 SRSF6 NOS1 AZIN2 GPAA1 SRSF1

Column: 41598_2024_76514_MOESM1_ESM.pdf-3-KL
Genes (40): SLC15A3 BDNF BCKDHA ETHE1 EEF2 FTH1 NR1I3 IL10 GCKR H6PD MECP2 MT-CO1 IDUA PDK4 HBA1 PRKAB1 F12 CDKN2A PSAP ALOX12 SOD2 GHR NTS GSR TCN2 SDHA TFRC HNF1A PLG TALDO1 SLC9A1 MME ALOX15 CACNA1S NIT2 HK1 BHMT SLC40A1 SOAT2 HAO2

Column: 41598_2024_76514_MOESM1_ESM.pdf-3-AGL
Genes (35): KLHL3 MAPK8 PCK2 PTK2 SRD5A1 PLTP ACE2 COX10 LCK BDH2 LRPPRC LORICRIN EPAS1 MIF HSPA5 DSP ITGB1 SHMT1 ADH1C LGALS3 P3H2 ALDH1A1 VASP BTK GRHPR ALDH3B1 LAP3 L2HGDH ACTA1 DMD LIPT1 PRR27 VIM CBR1 BRCA2

Column: 41598_2024_76514_MOESM1_ESM.pdf-3-TRMT10C
Genes (39): KMO TLR2 CXCL12 PRKD1 FEN1 MSH2 DRD3 APOH CSNK2B ADAM10 SCARB2 ALK GUK1 POLD1 NR4A1 ERBB4 NT5E CAV3 SMAD3 HTR2A ABCC4 HRH1 IL3 CACNA1B IL2 SLC30A10 ABCC6 FOLR1 CD38 CRAT CNTF NFU1 P2RX7 SLC39A8 ERCC2 UGDH IKBKB EPM2A PRKAR1A

Column: 41598_2024_76514_MOESM1_ESM.pdf-3-GZMA
Genes (40): CYP7A1 CSNK1E ZFYVE9 TNFRSF1B YWHAE NEK3 MAK SERPINF1 MAPK11 SARS2 CAMK4 TRAF6 RPS6 MAP4K1 CSNK1D PRKX CDC25C IRAK4 PPM1D ULK2 PHKG1 SMG1 MBL2 HJV CFB KCNQ2 CTRL BAD MAPK12 SARS1 KLK10 SYK EPHA3 TESK1 CAMKK2 YWHAB SERINC3 NBN YWHAZ MAP4K4

Column: 41598_2024_76514_MOESM1_ESM.pdf-4-CPS1
Genes (42): PTGS2 CPOX POMC PRELP PPOX NAGS PNISR LBR PHGDH OXT CYP19A1 OAT SLC7A1 RERE IGF1 TP53 RSRC1 SRPK1 MANF CBS SLC3A1 ATIC ALAS2 CRH SLC7A2 SLC25A15 JMJD6 GAMT SRSF11 ALOX5 HMGCR SLC7A9 TYR CYP11B1 CYP21A2 HSD3B2 HMBS ODC1 PAH MED23 SRSF4 SRSF8

Column: 41598_2024_76514_MOESM1_ESM.pdf-4-TLR4
Genes (38): SLC6A19 SLC4A1 SIRT3 KCNH2 CYCS MC4R BCKDK ASPA PCK1 ASNS EHHADH PRODH LIPG DYRK1A RYR1 GLP1R CTSD PIK3CA SLC12A3 DGAT1 MT-ND4 SLC7A5 ATF4 PDP1 FADS2 CYP26B1 IRS2 ADIPOR2 PHYH AKT2 PRNP DNAH8 ALDOA AOX1 ABCB11 IGF1R NANS GUSB

Column: 41598_2024_76514_MOESM1_ESM.pdf-4-FKBP2
Genes (41): LYN CRK IVL PLEK MC3R FYN LONP1 THRB MT-ATP8 HBA2 STAT1 PDGFRB ITGB3 PPIF PYGL CD4 CD46 PERCC1 PAX6 ITGA2 PPIB FAP MT-CO2 FGFR2 LDLRAP1 TNFSF11 GAD2 AASS NFKBIA CYP46A1 SLC6A14 SHC1 DNM1 STX1A SQSTM1 CD28 EGLN2 CDK4 BSG MOCOS PGK1

Column: 41598_2024_76514_MOESM1_ESM.pdf-4-LRP8
Genes (41): CNP NR0B2 MLH1 PENK CDC42 ABCC3 PLK1 SERPINF2 C5AR1 DCN PDHB E2F1 TARDBP TPP1 ADM CASP6 HNF1B SOD3 CHEK2 SRD5A3 KDM4A CSK MGP GNPTAB PKD1 CALM2 FGF1 IL15 CD14 MYB XIAP TTF2 SAG MRPS2 EIF2AK2 HELLS TM6SF2 CDKN1B MYH7 CSF2 XK

Column: 41598_2024_76514_MOESM1_ESM.pdf-4-MST1
Genes (42): PPM1F CFI BMP4 PIK3CD CYP24A1 SFXN1 YWHAQ HPGD DIO2 PPM1A SERPINE2 ATF2 FSHR PRKCI CERT1 DUSP3 CFD PAK5 KLK4 DAPK3 IKBKG SLC7A8 MYLK RPTOR ROCK2 RPA2 EEF2K CDKN2B ISCA1 DAPK2 PAM CDC25A SERPINI1 GRK5 CLK1 CIB1 CDC7 GFPT1 GRK6 NDRG1 FKBP1A CCNH

Column: 41598_2024_76514_MOESM1_ESM.pdf-5-ARGLU1
Genes (41): SLC25A13 VWF CAD IFNG DDAH2 NRDC PMM2 DDAH1 PLA2G4A TYMS ORMDL2 AR UROS AVPI1 RARS2 FDPS GCH1 FECH LTA4H TNF PRL MVK SST ADSL NSDHL AGMAT B4GALT7 DHCR7 RARS1 SRRM4 NPPA GH1 SRRM2 SRRM1 CTNND1 REN PTGS1 SOD1 SREBF1 PTS EDN1

Column: 41598_2024_76514_MOESM1_ESM.pdf-5-TTPA
Genes (40): HTN1 SLC34A1 GOT1L1 IGFBP1 IDH2 SUCLG1 DHODH AKR1C2 LPA NFE2L2 NDUFS4 HSD17B1 AKR1C3 AMT PTPN1 DPYS SLC38A5 APOC2 CYBB BMP6 CCK GPT2 DYRK1B AKR1B1 CYP4A11 IDH1 TYMP MOGS AMDHD1 ARSH GLO1 SULT1A3 ADH5 NEU1 MAOB ACACB SURF1 CLCNKB C3 PARP1

Column: 41598_2024_76514_MOESM1_ESM.pdf-5-BCAR1
Genes (39): CAMK2G BMP1 MFN2 GPLD1 COL11A2 CA9 MDM2 GM2A PRKAG2 MAPK14 IGFBP4 GCLC IRAK1 TXNRD2 MAP3K11 COLQ MTNR1B WT1 KRT14 PANK2 FAS CLU RAC1 PPIC FUT1 PPIH AGK STXBP1 CARMIL2 CUL3 TFAP2A ACAN VCAM1 SLC25A12 HP SERPINA7 STATH MYD88 SLC38A2

Column: 41598_2024_76514_MOESM1_ESM.pdf-5-PTPN22
Genes (40): CDKN1A VPS33B NPM1 CGB3 ATP1A3 KAT5 PLD1 AGPAT2 TSC2 SAFB CALB2 DDIT3 PARK7 RUNX2 BDKRB2 TGFBR1 KEAP1 TUBA1B FLNA GNB3 AK1 INSIG1 MPZ PPA1 PDPK1 SLC25A11 ATP6AP1 LNPEP PDK1 EDNRB NFKB1 NTF4 AGER OSM TSC1 GNAQ POLB NTF3 ENO1 IL1RAPL2

Column: 41598_2024_76514_MOESM1_ESM.pdf-5-CSNK1G2
Genes (41): SERPINB5 COL4A5 RHOD WNK2 MAPK7 PBK CDK11B KRT8 TERT TRPM6 ADAM17 UCHL1 CMA1 ENG BAIAP2L1 NOD2 MAP4K5 SOCS1 PPP1R10 CLK4 MAPK13 CSNK1A1L DDX5 PTHLH SUMF2 BECN1 SERPINB3 SNRK RARRES2 PTDSS1 SERPINB1 FUS BTRC MAP2K7 CTNND1 MYLK2 SLC25A32 CDC37 TNXB H2AX MUC1

Column: 41598_2024_76514_MOESM1_ESM.pdf-6-METTL23
Genes (40): EXT1 TPH1 IL1B OXTR TH ATE1 APOE FDFT1 HBB EXT2 COL1A1 MTOR MOCS1 UROD B4GALT1 ALB POR SREBF2 CFTR PSAT1 FBL MOCS2 LSS CYP1A1 ADRB2 ADPRH F8 F9 CYP27A1 SPTLC2 KHDRBS1 SERPINC1 DHFR GLUL GART KNG1 XDH SERPINA1 ALAD NR1H2

Column: 41598_2024_76514_MOESM1_ESM.pdf-6-VHL
Genes (42): ACY1 STK11 NDUFS1 EGFR HBG2 SLC5A6 DPH5 MT-ND5 LOX GAD1 PEPD BPGM GLA SDHD ABAT ACAT2 AOC1 CYP2A13 BACE1 SLC39A14 CARNMT1 GYS1 CHGA GNE SLC11A2 UGT1A5 MSMO1 MSR1 SUCLA2 HLA-B FBXL4 CAV1 PHPT1 EIF2S1 HSD17B4 TKT AKR1D1 MYC IDO1 PNLIP CLOCK ALDH1B1

Column: 41598_2024_76514_MOESM1_ESM.pdf-6-GPD1
Genes (40): MMP1 USF1 AGTR1 KCNA1 CTTN NPC2 SCAP HHEX BSCL2 MKI67 MAN2B1 STAT5A SCNN1G EGF POLR2L PIPOX SLC10A2 CSNK2A2 GYS2 UQCRC2 INPPL1 HSF1 SCNN1A PXN IL6ST ZYX CHKA DEPDC5 IL1R1 CRABP2 ABCG1 ESRRA CKB PML SYNJ1 SCN8A ACSL4 FOXO3 SLC6A2 MAP2

Column: 41598_2024_76514_MOESM1_ESM.pdf-6-COL6A2
Genes (39): MGMT CDH2 HSD3B7 SELP LACTB SYT1 TAP2 GFM1 CCL3 TOP1 HDAC4 UQCRB SLC4A4 CPT1B SLC18A2 HTR2C GJA1 GHSR PLP1 BCL2L1 GP1BA SLCO1B3 CXCL10 LTA DCK CCR3 KRT5 FXN PPP1R1B MRPL44 CAMK2B ZMPSTE24 PRDX2 ALG2 DLG2 MPI PLAUR ITGAM CCL11

Column: 41598_2024_76514_MOESM1_ESM.pdf-6-SPHK1
Genes (41): CCNE1 SH2B1 RHEB TRAF2 YWHAG PRKG2 MYH9 EIF2AK1 DGKQ PTPMT1 PKN3 SERPINB9 BLVRA XPO1 MAP2K3 MAP3K12 TJP1 NF2 F11 PDK3 CCNT1 HABP2 CDK3 DUSP5 C1S JAK3 NKX2-1 MAP2K6 CYP4F2 EZR MAPKAPK3 AMHR2 MAP3K13 CAB39 GPBAR1 SMAD1 CEBPB AZU1 HGFAC MSN CDKN2C

Column: 41598_2024_76514_MOESM1_ESM.pdf-7-FBXO11
Genes (36): SPTBN1 FASN WDR77 RHO ALAS1 COL2A1 INSR IL1A SLC25A2 NPY TYRP1 FMR1 PMVK ACADM LDLR MAPK3 IL6 EIF4G1 PAICS ST3GAL4 ART1 RPS2 TRA2B B3GAT1 CYP51A1 CYB5A TAT SRPK2 HIF1A SPTLC1 XYLT1 H4C16 PGAP2 STAR HMOX1 EEF1A1

Column: 41598_2024_76514_MOESM1_ESM.pdf-7-MIR451A
Genes (40): KYAT1 SLC15A1 HGF PIK3CG BCAT2 PHEX GPX1 CBL PHKA2 PIK3R1 HSP90AA1 IGF2 ALDH1A2 CPA6 HPX GRIN2A IGFBP3 HEXB CYGB ABHD5 TDO2 GMPS XRCC1 RXRA SLC52A2 ADIPOR1 SLC6A3 CA1 FOLH1 HYKK EPO FOXO1 PDXK PRDX5 BCL2 TACR1 SLC12A1 MDH2 PDE4A ATP1A2

Column: 41598_2024_76514_MOESM1_ESM.pdf-7-PRLR
Genes (39): SLC1A2 SUMF1 GRM1 GRIA4 SLC2A3 GRM2 CRABP1 NOTCH1 LALBA F3 STAT5B PGM1 DNM3 GRIA1 HTR1A MET SLC1A6 CST3 SLC25A10 SPTB GRIN2C GRIK2 GRM5 GRIN2D BMAL1 SLC1A1 UGCG DES GOT1 GRIN1 ATAD3A MEN1 GRIA2 ABCA3 ESR2 JUN MCOLN1 DPP9 SELE

Column: 41598_2024_76514_MOESM1_ESM.pdf-7-PIK3CB
Genes (42): SMAD4 CD47 PPP1R3A SERPING1 PPP1CA CDKAL1 GLRB ATXN2 BIRC5 PTPRN CTSL UBC TRMU EDN3 ELANE PRKG1 IL17A MED1 NRF1 DEF6 IL11 SLC12A2 PPP2CA RAP1A NHERF1 GPX3 PDE5A NDUFS2 XRCC6 PRKACG ARSB TUBA1A RPS6KA3 GDA ERCC1 GBA2 PRKCE IL6R FOXP3 CDKL5 IGF2BP2 PRKCZ

Column: 41598_2024_76514_MOESM1_ESM.pdf-7-XRCC5
Genes (41): GZMM LSM4 TNFRSF11A HSP90B1 PECAM1 SLC38A4 MGLL PPM1B PIK3C3 NCK1 TPP2 SERPINB2 PI3 TIA1 STMN1 CIITA PPP4R3B CDK20 PDP2 SOCS3 MAP3K2 SMAD5 MAT2A ARRB1 KRT1 PPP1R15A STAT6 ARRB2 CCND3 YBX1 HSD17B3 IGFBP5 TP73 MTAP PTP4A1 ATF3 ACTN4 YWHAH VCL NUCLEOLIN GBE1

Column: 41598_2024_76514_MOESM1_ESM.pdf-8-ART3
Genes (40): HACD1 LEP TG AMD1 GHRH MTR HRG MTARC2 AKT1 ABCG2 IMPDH2 COG2 GNRH1 DCT PON1 PYY SHMT2 AHSP PLA2G2A LTC4S ESR1 CLPX AGXT2 CREBBP CKM CPE SLC25A29 NAMPT SLC3A2 MBP SRD5A2 CASR HAL AGT HDC STAT3 MITF SMN1 CLN3 HNF4A

Column: 41598_2024_76514_MOESM1_ESM.pdf-8-MAPK1
Genes (42): PCSK1 PIK3C2A HSPA8 CALCA DPAGT1 KCNJ1 SLC5A1 SLC39A4 SLC5A2 MT-ND6 VIP VEGFA SGSH CD320 CYP4F3 IDS CYBA SLC30A8 DNMT1 B2M GIP LRAT NR4A2 ACO1 IDE SMARCA4 GSTA1 ACHE PDE3B NR5A1 PDE3A DBT CTSB CALR SLC46A1 FBN1 METTL22 SULT2A1 GALNT3 CSN1S1 SPTA1 DHFR2

Column: 41598_2024_76514_MOESM1_ESM.pdf-8-GRM3
Genes (42): GCLM UPB1 GRIN3A PCMT1 DLG4 DDO DGLUCY GRIN3B GRIK3 GRM4 CDKN3 GRIP1 ASPH HLA-DRB1 GLUD2 GADL1 SLC1A5 GRINA SLC7A11 SLC17A7 ACADS AARS1 MARCKS GRIK4 SLC25A22 CREB1 SLC1A7 GFAP DARS1 VKORC1 GRIK5 CPQ PRKCA GRIK1 DPYD GGCX GRID2 NGF NFS1 CSAD EARS2 HSPG2

Column: 41598_2024_76514_MOESM1_ESM.pdf-8-HAO1
Genes (41): RAG1 MYBPC3 SELL SCT CALM3 AKAP5 LYZ SLC22A11 CTSK PYGB ITPR3 TBP CCR1 TOP2A RELA ATRX LRRC8A CASP2 EPOR TK1 MAG SPTLC3 IL7 DNASE1 SLC22A7 AMBP AGRP TAP1 CHRM1 KLK3 HTR3A SLC51B LYRM4 VLDLR REST CASK NRP1 PAK1 CANX HMGA1 PSMC4

Column: 41598_2024_76514_MOESM1_ESM.pdf-8-KCNA2
Genes (42): CCN2 PTPN2 HNRNPA2B1 CSF1 INCENP MAPK8IP1 MAPK6 SERPINB4 KRT10 CIRBP PNN C4B EIF2AK4 PPP2R5E RPA1 SERPINH1 HDAC6 TARS3 VARS1 CFLAR RCAN1 MCM2 C11orf65 JAK1 PLD2 APPL1 SFXN3 HIPK1 KLK1 IL2RB CAMK2D TPSAB1 CTSC TRIB1 MMP14 BMP7 NIPSNAP2 SRY CDC20 ZAP70 DHPS ENPP2

Column: 41598_2024_76514_MOESM1_ESM.pdf-9-MMACHC
Genes (42): MTRR GGT1 CYP2C19 CP UROC1 CYP2C8 QDPR APOA1 GHRL CYP2D6 ADIPOQ CYP2E1 MTTP CETP LPL MTHFR FADS1 CYP2C9 CYP2B6 GCDH SFTPC PPARG FHIT CYP2A6 ABCG8 SETD3 LIPC HINT1 SLC2A1 CYP3A4 CSF2RA PPARA FTCD UGT1A1 TPMT APOB HARS1 G6PC1 TPK1 CYP1A2 ABCG5 MMUT

Column: 41598_2024_76514_MOESM1_ESM.pdf-9-HPR
Genes (38): APOC1 SLC1A3 SCNN1B DNMT3A FPGS NGB FOS PTH1R CTSA DSG1 NPPB WFS1 F5 TSPO GSK3B SLC5A10 ANGPTL8 CSNK2A1 ALPP OPA1 PLA2G7 FGFR1 LRP1 PFKL PRKN APEX1 ZFTRAF1 CD44 SLC5A5 ARSA RARA PRKACA FLG GCGR ABCC1 SLC31A1 AKR1C1 RAD51

Column: 41598_2024_76514_MOESM1_ESM.pdf-9-PCCB
Genes (39): MPV17 HMGCS2 ACP1 GABBR1 F10 ENPEP DRD1 MAPK10 AARS2 GGH CASP1 NTRK2 CASP3 FBP1 SLC7A13 TKFC HSPD1 HSPA4 DRD2 IFNA1 ADORA2A UCP1 KRIT1 ITIH4 ABCB7 CHAT SP1 MDH1 NR1I2 OPRM1 MT-ND2 SLC38A1 SRR PRKCD ABCB4 BAAT AFP KYNU IL18

Column: 41598_2024_76514_MOESM1_ESM.pdf-9-TRAF3
Genes (39): POU1F1 TIMP2 CD55 SFTPD AKAP13 DDOST CAV2 TNFSF10 SLC25A3 DUT PPT1 ALDH16A1 PFKFB3 SULT1E1 EPHB2 KCNB1 SULT1A3 LCT MAP3K5 CXCR2 M6PR SLC22A6 MAP1B SDHAF1 ERBB3 SPTAN1 STUB1 GANAB STAT2 YARS2 AURKB CPT1C ANXA5 PIKFYVE NCOA2 MCL1 CCND1 CD40 CRHR1

Column: 41598_2024_76514_MOESM1_ESM.pdf-9-MSH6
Genes (40): PLCG2 TK2 GUCY2D GRK1 KMT2A MRPS17 PAX8 HNRNPU SMPD2 ADAMTSL1 TNNI3 HMGB1 PTP4A2 MPL TUG1 C1R TRIM28 PHKA1 RAD50 PCSK7 AGPS NPY4R RUNX1 ACR DLST CD79B KLK14 PCSK2 FGA XYLT2 CTDP1 H3-3B CSN2 IGFBP2 HNRNPK ARHGEF2 ADD1 DUSP13B FGB RASSF1

Column: 41598_2024_76514_MOESM1_ESM.pdf-10-HFE
Genes (40): CYP3A5 CES1 MTHFD1 HINT3 VDR COMMD1 CHORDC1 HADHA CYP1B1 CPT2 DDC BCHE CRP UGT1A6 CPT1A HMGCL TANGO2 GSTM1 LIPA ACE MB GPT APP AMPD3 MT-CYB EPHX1 SLC15A4 GALT G6PD ALDH2 HINT2 CA2 METTL18 LCAT HRC ALPL BTD GCK ACADVL GSTP1

Column: 41598_2024_76514_MOESM1_ESM.pdf-10-HSPB1
Genes (37): BRAF AMACR LRP2 PLCD1 DGUOK SLC1A4 VCP ADCYAP1 CTNNB1 IL4 HCRT ERCC5 CROT CEL SLC10A1 SCN4A GPX4 GC SIRT6 CYB5R3 KARS1 CBLIF PLCB4 PPIP5K2 OCRL CTSG ALDH1L1 FBP2 LIPF CH25H CXCL8 IREB2 MTHFS IAPP CTNS GLS2 FGFR3

Column: 41598_2024_76514_MOESM1_ESM.pdf-10-SCN5A
Genes (42): SGK1 TNFRSF1A ADRB1 KRAS SLC16A10 CD40LG DLG1 IFNA2 CTSE HRAS SLC32A1 BCS1L ADORA1 PRKCB ENO2 TWNK SLC6A4 IL4I1 ASPHD1 GRK2 POLG2 SMDT1 PLCB1 PDYN GZMB NRG1 SORD BACE2 PTPA VDAC1 CASP8 DUSP19 RAF1 PLAT TXN TRPV1 NSF THBD F2R IL1RN USP53 GNMT

Column: 41598_2024_76514_MOESM1_ESM.pdf-10-VPS13A
Genes (41): MAP2K4 KCNJ10 OXA1L HYOU1 NCSTN HNRNPA1 QARS1 BCL2L11 ALG1 NEUROD1 PROS1 CNDP2 SLC13A3 ABCA4 IRF3 HLA-C CXADR CAST FOCAD C9orf72 MIPEP SPG7 ISCU PNPLA8 SLC25A1 GLRA2 GSTO1 HBG1 CDK5R1 FLT1 ADAMTS13 XRCC4 SMAD2 IL2RA SERPINA12 PGD HBEGF NRGN AS3MT KISS1 LRRK2

Column: 41598_2024_76514_MOESM1_ESM.pdf-10-H3C1
Genes (41): PTPN12 ANXA1 PTPRC LRP5 MUC2 PCSK6 GSTZ1 HSP90AB1 MKKS MUC5AC VAV1 LGALS1 FBXW7 TGIF1 IL5 C1QBP KDR PM20D1 RALBP1 LIF RAN FABP1 ITGAL GLRX MAP3K9 H3C14 RDX HNRNPC INPP5D MINK1 RBL2 TYK2 GABRG2 DDX3X FPR1 CRKL EWSR1 ETS1 TGFB2 ACSM2B PNPLA6

Column: 41598_2024_76514_MOESM1_ESM.pdf-11-LIPE
Genes (40): PCSK9 IRS1 ALDH5A1 APTX ETFA HCFC1 PPARD CA5A FH PNPO SLCO1B1 GLUD1 CD36 BCKDHB GSTT1 UCP2 SCD CAT HSD11B1 DMGDH GLDC ADA HPRT1 HARS2 APOA4 UGT1A9 FGF23 SIRT1 ATP7A SULT1A1 ACAD8 APOC3 GCG KCNJ11 MAT1A PC NUDT15 GBA1 THG1L CSF2RB

Column: 41598_2024_76514_MOESM1_ESM.pdf-11-PSEN1
Genes (41): PYCR1 P4HA1 PRRT2 OPLAH PELP1 P4HB SECISBP2 GRIN2B FTL SFTPB PPARGC1A COMT PRB2 PSTPIP1 BGLAP PRODH2 SLC26A1 SPRR3 PRAP1 PYCR3 ETFDH LMBRD1 SLC6A7 PPIG UGT2B15 PYCR2 PRH1 ABCA1 SPRR1B SLC36A2 SLC6A20 PLPBP PRH2 EPRS1 SFPQ PRB1 PRB3 LELP1 P4HA2 EGLN1 DLAT

Column: 41598_2024_76514_MOESM1_ESM.pdf-11-EIF2AK3
Genes (40): AIFM1 CACNG2 CGA MMP3 CASP9 LTF SCG5 PVALB ACADL RHOA ADAR ABCC5 F7 ARNT PCNA OPRD1 UCP3 SCO1 CCR5 DNAJC19 PLA2G6 HDAC9 BAX TIMP1 ERICH2 PTPN3 FASLG SLC25A20 KCNMA1 RRM2B SLC7A10 BLVRB CHRNA7 CXCR4 PRKCG DSPP ADSS2 GRP FGF2 ETFB

Column: 41598_2024_76514_MOESM1_ESM.pdf-11-SLC6A5
Genes (41): LIG4 DHX9 RIPK2 AKT3 PON2 COG7 AURKA PINK1 KITLG STK3 PROC RIPK1 CSF3 C4A ERVW-1 CLTRN GRN SDS S100A8 VIPR1 NPR2 OGG1 FADD JUNB NARS1 TUBB3 NRAS PIM1 STK24 IGF2R CSF1R FGFR4 SLC12A5 STK4 EIF4E ATR PRKACB WHR1 NPR1 FABP3 UBE3A

Column: 41598_2024_76514_MOESM1_ESM.pdf-11-PEX5
Genes (42): PTPRU MAP4K3 IBSP TP53BP1 SNRNP70 EEF1D NCF4 SPN TUFM MAP3K20 GADD45A MEF2C REL CNTN2 PDLIM5 TBCK E2F4 PABPC1 TCL1A HDAC3 NMT1 CDK5R2 ELP1 NEDD9 CCNG1 UBIAD1 CEBPA PER2 SMAD7 FGG SERPINB10 SIRT2 XBP1 KLK2 TFPI2 NLRP12 GATA1 MUC16 MAP3K3 SAV1 SERPINB13 DCTN1

Column: 41598_2024_76514_MOESM1_ESM.pdf-12-ATP7B
Genes (41): HNMT PDHA1 PHGR1 SMPD1 LMNA SDHB SLC22A5 PRPS1 TPI1 GPI UGT1A4 APOA2 PTH HSD11B2 ALDOB MT-ATP6 UGT1A8 CARNS1 NME2 SERPINE1 HADH SCO2 AGXT ABCC8 AMPD1 CNDP1 ENPP1 TF GLS MLYCD NAT2 NR3C1 PNP F2 TTR ABCB1 FAH DPH1 CS SLC25A4 HAMP

Column: 41598_2024_76514_MOESM1_ESM.pdf-12-LEPR
Genes (39): L3HYPDH PNRC2 SLC2A4 SPRR2F MAPT PCCA FMO3 PRR11 SRC PRR4 PRRC2A PTK2B SPRR2A PRIMA1 ACADSB SPRR1A ALDH6A1 EGLN2 PNRC1 FLAD1 PRRG1 SI PRR5 NPC1 PRR12 HIBCH IVD ADRB3 SLC2A2 GRB2 PSRC1 EGLN3 PRKAA2 PRKAA1 PRRG2 RETN HSD17B10 KPRP APOA5

Column: 41598_2024_76514_MOESM1_ESM.pdf-12-NGLY1
Genes (39): SPATA22 GDNF EHMT2 GAP43 KRT18 CAMK2A CALM1 ASAH1 GPHN COL1A2 VAMP2 GAL WRN PLIN1 TUBB PSEN2 MYO5B SLC9A3 TGFA FURIN F2RL1 CD79A CCL5 SLC8A1 GARS1 TAC1 ADARB1 GPRC6A HLA-DQA1 ADCY10 PLCG1 ACO2 LEKR1 APC CTLA4 CDH1 ATM GLRA1 PSPH

Column: 41598_2024_76514_MOESM1_ESM.pdf-12-GCAT
Genes (42): STRAP ST14 MASP1 BMPR2 ACVR1 PLK3 SPINK5 MKNK1 HTRA2 ACVR1B PRSS1 TMPRSS2 BUB1 PRKDC STK38 PPP4C MOS ACVRL1 MMAB BUB1B PAK2 STK17A MMAA BMPR1B STK10 STK16 BMPR1A ARAF PIM3 RIPK4 FASTK MAST3 TBK1 CHEK1 CDK7 PPP5C SDSL PASK STK26 PIM2 PKN1 MASP2

Column: 41598_2024_76514_MOESM1_ESM.pdf-12-DDB1
Genes (39): CCND2 DPEP1 CHRM3 LSM2 MYOD1 TAB1 H3-3A CAMP DRD4 TAF1 NFKB2 FKBP4 PRDX6 CTPS1 POLR1C PFKP ATG7 HSD17B13 TFPI GDF5 DIABLO AK2 IRF1 SET GRK3 NR1D1 MYCN AGRN MRE11 ELAVL1 PDXP AGA ACSL1 CSNK1G3 CAMK1 CYP2C18 GATA4 TOLLIP ZFP36

Column: 41598_2024_76514_MOESM1_ESM.pdf-13-CHKB-CPT1B
Genes (40): TAFAZZIN ADH1B NQO1 UGT1A10 MPO ALDH9A1 GALC DPH2 GK SLC16A1 ACOX1 CYP11A1 DLD UGT2B7 DPP4 DBH ACACA LDHA HEXA SCARB1 TSHR TFR2 GSS SLC19A1 HADHB SHBG NR1H4 POLG SLC17A5 TPO CCL2 RBP4 PNPLA3 UGT1A7 CFH UGT1A3 HPD HLCS GAA SOAT1

Column: 41598_2024_76514_MOESM1_ESM.pdf-13-TCF7L2
Genes (37): MT-CO3 P3H1 ANGPTL3 MAOA NAGLU GOT2 ELN PRRC2C SLC6A18 DPP7 CDK5 EP300 RPS27A PREP ACAD9 PRR14 DAO MT-ND3 SLC36A1 PRRG4 NADK2 PARS2 PYGM STK39 ACAT1 FTO SPP1 PDX1 PRR5L PRKAG3 PRR15L PRRT3 LPIN1 ABCC2 PRR3 PRR7 PIN1

Column: 41598_2024_76514_MOESM1_ESM.pdf-13-CCKBR
Genes (41): PICK1 DNPEP BMP2 RORA COL3A1 CASP7 PFAS PPAT HLA-A S100B CDK2 NTRK1 CACNA1A MARS1 PEX2 KIT RELN ITGB2 AADAT PGR IARS1 IL18R1 SERPINA3 PABPN1 BLZF1 RET PLAU RACK1 PNOC GSN LHCGR MEF2A DAOA SLC6A9 DLG3 RNASE1 CCKAR ERBB2 IL13 SLC6A17 CALB1

Column: 41598_2024_76514_MOESM1_ESM.pdf-13-GSK3A
Genes (41): CORIN ACVR2A ROCK1 SPINT1 LIMK1 SIK2 LATS2 LATS1 CCNA2 ILK PSKH1 PPP2CB SERINC5 SPINK1 MAP4K2 CDK6 PPEF1 PRSS8 PAK4 ERN1 MAPKAPK2 LIAS ACVR2B HIPK2 SGK3 MAP3K14 TTK PLK4 TARS1 MARK2 PAK3 TMPRSS11A PPP1CB TMPRSS13 SPINT2 SERINC1 CDK9 PRKD2 NEK1 GLRX5 RPS6KA1

Column: 41598_2024_76514_MOESM1_ESM.pdf-13-SERPIND1
Genes (42): GAB1 DDX39B IRF6 MYO6 ANXA2 FDX1 JUP DMP1 RPS3 CYLD KLF1 ITGA2B GABRA1 CBX5 COQ8A PTPRJ GNAI1 SARM1 GDF15 GSTM3 COPS5 DPP10 RECK AANAT EZH2 FGF7 TLR3 FZR1 CPEB1 NNMT RIDA AOC3 ACIN1 PTGER2 TEK CCNB2 MTHFD2 DHDDS HDAC7 LCN2 SELPLG OCA2

Column: 41598_2024_76514_MOESM1_ESM.pdf-14-AHR
Genes (37): OGDH ALDH4A1 SUOX PKLR HK2 CUBN ALDH3A2 AKR1C4 AHSG EPHX2 MT-ND1 ACTB FABP2 GAPDH ALDH7A1 AHCY UQCRFS1 NME1 COX5A PFKM MINPP1 CNR1 AKR1A1 PRDX1 ATP5F1A GNAS TGFB1 HTN3 SNCA APRT PNPLA2 ABCD1 SCN1A SLC38A3 ACLY NR3C2 PTEN

Column: 41598_2024_76514_MOESM1_ESM.pdf-14-FGF21
Genes (40): PTPN11 FAAH ECHS1 PROSER2 JAK2 UMPS PRR19 MLXIPL WNK1 CYP2R1 KCNQ1 WNK4 MGAM PRRC2B GALE SETD2 SLC37A4 P4HA3 P4HTM PSTPIP2 HTT DNM2 ITPA CDK1 MMP9 HGD DNM1L MCCC1 BRCA1 MAP2K1 MMP2 PRCC PPP1R15B ADK YAP1 PRRC1 ITK PRR14L PRRT4 PPIA

Column: 41598_2024_76514_MOESM1_ESM.pdf-14-ITPR1
Genes (40): HDAC2 LGMN PEX14 NCAM1 IFNB1 SLC35A2 NCOA1 VTN ABO MARCKSL1 FN1 ATP8B1 HDAC1 ELK1 NAT1 SLPI MRPL3 EDNRA SLC20A2 OPRK1 NARS2 KAT2B HOMER1 TGM2 HSPA1A SRF NF1 SYP THBS1 SERPINA6 GALNS SNAP25 NGFR ACOX2 PKHD1 SAT1 SHH SLC6A6 KCNJ5 CHUK

Column: 41598_2024_76514_MOESM1_ESM.pdf-14-HPN
Genes (40): PPP2R1A CYP27B1 RB1 NEK2 PPP2R1B DAPK1 MAP2K2 RPS6KA2 PRSS3 SLK CSRP1 DUSP1 CSNK1A1 PPP2R2A MAPK9 LIMK2 BCR MAP3K8 OGT CSRP2 TLK2 MAP3K1 CCNB1 HIPK3 PRTN3 RNPS1 KLKB1 ACVR1C MAP3K10 IKBKE AURKC RPS6KB2 CDC42BPA PPP3CA RPS6KA5 EIF4EBP1 MAP3K7 PRKD3 NLK OXSR1

Column: 41598_2024_76514_MOESM1_ESM.pdf-14-FABP5
Genes (37): TRB POLGARF PDHA2 C3AR1 NDUFS8 H2BC21 SLC26A3 PPP1R12A IRS4 BIRC3 GAB2 PLA1A UNG ITGB4 ARX MTHFD1L SPR UBA1 SLC6A15 PRKAR2B ATF1 CES2 UBE2I IQGAP1 RHOB A2M GP9 PAX2 LMNB2 NPPC APEH KPNB1 LCP2 ANXA6 ASAH2 TPSB2 LDHB
